Paper: PMC10670484
Gene lists read by software from the paper's tables and supplementary files (Rummagene). Names were converted to human gene symbols, whatever the organism studied; row order is not kept.

Column: foods-12-04186.nxml--Unnamed_0
Caption: = 1.1766; df1 = 187; df2 = 33,055; p-value < 0.0001. As reported in **Table 3**  Eigenvalues and cumulative variability explanatory power of the eleven discriminant functions revealed through CDAF1F2F3F4F5F6F7F8F9F10F11
Genes (9): ATP5PF F10 F11 F2 F3 F5 F7 F8 F9
